Gene lists read by software from the paper's tables and supplementary files (Rummagene). Names were converted to human gene symbols, whatever the organism studied; row order is not kept.

Genes (18): AARS2, ABCB7, ABCD1, ABHD12, ACTB, ADAR, ADCY5, ADGRG1, ADPRS, AFG3L2, AGTPBP1, AIMP1, ALDH18A1, ALDH3A2, ALS2, AMPD2, ANO10, ANO3
Column: 415_2023_11746_MOESM1_ESM.pdf-0-Unnamed_0
Caption: Supplementary file1 (PDF 386 KB)

Genes (19): AP4M1, AP4S1, APTX, ARG1, ARSA, ARX, ASPA, ATCAY, ATL1, ATM, ATP13A2, ATP1A2, ATP1A3, ATP2B3, ATP7B, B4GALNT1, BCAP31, BCKDHA, BCKDHB
Column: 415_2023_11746_MOESM1_ESM.pdf-1-AP4E1
Caption: Supplementary file1 (PDF 386 KB)

Genes (18): BTD, C19orf12, CA8, CACNA1A, CACNA1E, CACNA1G, CACNB4, CAMTA1, CAPN1, CCT5, CHMP1A, CLCN2, CLCN4, CLPB, COASY, COL4A1, COL6A1, MTRFR
Column: 415_2023_11746_MOESM1_ESM.pdf-2-BSCL2
Caption: Supplementary file1 (PDF 386 KB)

Genes (23): COQ2, COQ4, COQ8A, COQ9, COX20, CP, CSF1R, CSTB, CYP27A1, CYP2U1, CYP7B1, DARS2, DBT, DCAF17, DCC, DCTN1, DDC, DDHD1, DDHD2, DHDDS, DLAT, DLD, DNAJC12
Column: 415_2023_11746_MOESM1_ESM.pdf-3-COL6A3
Caption: Supplementary file1 (PDF 386 KB)

Genes (24): DNM1L, DNMT1, DPYS, ECHS1, EIF2B1, EIF2B2, EIF2B3, EIF2B4, EIF2B5, ELOVL4, ELOVL5, ERLIN2, ETHE1, EXOSC3, EXOSC5, FA2H, FAR1, FARS2, FBXO7, FGF14, FLVCR1, FOLR1, FRMD7, HYCC1
Column: 415_2023_11746_MOESM1_ESM.pdf-4-DNAL4
Caption: Supplementary file1 (PDF 386 KB)

Genes (18): GAN, GBA1, GBA2, GCDH, GCH1, GDAP2, GFAP, GJC2, GLB1, GNAL, GOSR2, GPR143, GRID2, GRIN1, GRIN2B, GRM1, HACE1, HEXB
Column: 415_2023_11746_MOESM1_ESM.pdf-5-GALC
Caption: Supplementary file1 (PDF 386 KB)

Genes (19): HSD17B4, HSPD1, IBA57, ISCA2, ITPR1, JAM3, KATNB1, KCNA1, KCNA2, KCNC1, KCNC3, KCND3, KCNJ10, KCNJ6, KCNMA1, KCTD7, KIDINS220, KIF1A, MYORG
Column: 415_2023_11746_MOESM1_ESM.pdf-6-HPRT1
Caption: Supplementary file1 (PDF 386 KB)

Genes (19): KIF5A, KMT2B, L1CAM, LAMA1, LAMB1, LMNB1, MAPK8IP3, MARS2, MECP2, MECR, MFF, MICU1, MLC1, MMADHC, MTHFR, MTPAP, MTTP, NANS, NEFL
Column: 415_2023_11746_MOESM1_ESM.pdf-7-KIF1C
Caption: Supplementary file1 (PDF 386 KB)

Genes (17): NF2, NIPA1, NKX2-1, NKX6-2, NOL3, NPC1, NPC2, NT5C2, NUP62, OCLN, OPA1, OPHN1, PACS2, PANK2, PAX6, PCYT2, PDE10A
Column: 415_2023_11746_MOESM1_ESM.pdf-8-NEXMIF
Caption: Supplementary file1 (PDF 386 KB)

Genes (21): PDGFRB, PDHA1, PDHX, PDSS1, PDSS2, PDYN, PEX10, PEX2, PEX7, PHYH, PIK3R5, PLA2G6, PLP1, PMM2, PMPCA, PNKD, PNKP, TAF1, TANGO2, TBC1D20, TBC1D23
Column: 415_2023_11746_MOESM1_ESM.pdf-9-PDGFB
Caption: Supplementary file1 (PDF 386 KB)

Genes (16): POLR1C, POLR3A, POLR3B, PRF1, PRICKLE1, PRKCG, PRKRA, PRRT2, PSAP, PTS, PUM1, PYCR2, QDPR, RAB18, RAB3GAP1, RAB3GAP2
Column: 415_2023_11746_MOESM1_ESM.pdf-10-POLG
Caption: Supplementary file1 (PDF 386 KB)

Genes (24): RARS2, REEP1, RNASEH2A, RNASEH2B, RNASEH2C, RNF170, RNF216, RTN2, RUBCN, SACS, SAMD9L, SAMHD1, SCN11A, SCN1A, SCN8A, SEPSECS, SERAC1, SETX, SGCE, SIL1, SLC12A6, SLC16A2, SLC19A3, SLC1A3
Column: 415_2023_11746_MOESM1_ESM.pdf-11-RARS
Caption: Supplementary file1 (PDF 386 KB)

Genes (21): SLC25A15, SLC2A1, SLC30A10, SLC33A1, SLC39A14, SLC52A2, SLC52A3, SLC6A3, SLC9A1, SMPD1, SNCA, SNX14, SOX10, SPART, SPAST, SPG11, SPG21, SPG7, SPR, SPTBN2, STUB1
Column: 415_2023_11746_MOESM1_ESM.pdf-12-SLC20A2
Caption: Supplementary file1 (PDF 386 KB)

Genes (24): SYNE1, TBCD, TDP1, TDP2, TECPR2, TENM4, TGM6, TH, THAP1, TIMM8A, TMEM106B, TMEM240, TMEM67, TOE1, TOR1A, TPP1, TREM2, TREX1, TRPM3, TSEN2, TSEN54, TTBK2, TTC19, TTPA
Column: 415_2023_11746_MOESM1_ESM.pdf-13-SUOX
Caption: Supplementary file1 (PDF 386 KB)

Genes (24): TUBB4A, TUBG1, TWNK, TYROBP, UBAP1, UBTF, VAMP1, VARS2, VCP, VLDLR, VPS13A, VPS13D, VPS16, VPS37A, VPS53, VRK1, WASHC5, WDR26, WDR45, WDR73, WDR81, WWOX, XK, XPR1
Column: 415_2023_11746_MOESM1_ESM.pdf-14-TUBB
Caption: Supplementary file1 (PDF 386 KB)

Genes (15): ALS2, ANG, ANXA11, CHCHD10, CHMP2B, ERBB4, FIG4, FUS, MATR3, OPTN, PFN1, SETX, SIGMAR1, SOD1, TARDBP
Column: 415_2023_11746_MOESM2_ESM.pdf-0-Unnamed_0
Caption: Supplementary file2 (PDF 111 KB)

Genes (7): SPG11, SQSTM1, TBK1, TUBA4A, UBQLN2, VAPB, VCP
Column: 415_2023_11746_MOESM2_ESM.pdf-1-Unnamed_0
Caption: Supplementary file2 (PDF 111 KB)

Paper: PMC10345048
